Paper: PMC11760969 (part 1 of 2)
Source: Rummagene, which extracts columns of genes from supplementary tables. Genes are given as human symbols even where the study used another organism, and not in the table's order.

Column: 41467_2025_56130_MOESM3_ESM.xlsx-Sheet1-Gene
Genes (54): AADAT, ABAT, ACCS, ACCSL, AGXT, AGXT2, ALAS1, ALAS2, BCAT1, BCAT2, CBS, CSAD, CTH, DDC, ETNPPL, GAD1, GAD2, GADL1, GCAT, GLDC, GOT1, GOT1L1, GOT2, GPT, GPT2, HDC, KYAT1, KYAT3, KYNU, MOCOS, NFS1, OAT, ODC1, PDXDC1, PHYKPL, PLPBP, PSAT1, PYGB, PYGL, PYGM, SCLY, SDS, SDSL, SEPSECS, SGPL1, SHMT1, SHMT2, SPTLC1, SPTLC2, SPTLC3, SRR, TAT, THNSL1, THNSL2

Column: 41467_2025_56130_MOESM6_ESM.xlsx-miniscreen_guides_vFINALok_copy-gene; 41467_2025_56130_MOESM7_ESM.xlsx-Sheet1-Gene; 41467_2025_56130_MOESM12_ESM.xlsx-Fig_2A-Figure_2A_-_gene_scores_GS_targeted_CRISPRi_library_screen
Genes (654): AADAT, ABAT, ABCB4, ABCB8, ABCE1, ABHD14A, ACBD5, ACCS, ACCSL, ACRV1, ACTR8, ACVR1C, ADAMTSL1, ADAMTSL5, ADCYAP1, ADGRB2, ADGRE1, ADGRL3, ADIPOQ, ADPGK, ADSS2, AFG3L2, AGR2, AGTR2, AGXT, AGXT2, AKR1C1, ALAS1, ALAS2, ALDH1B1, ALKBH5, AMIGO2, ANGPTL6, ANK2, ANKRD63, ANO8, ANP32B, AQP12B, ARB2A, ARHGAP35, ARL10, ARL6IP5, ARPC1A, ARSA, ART5, ASCC3, ASPM, ASPNAT, ATF3, ATG12, ATP2A1, ATP5F1E, ATP5MC2, ATXN1L, ATXN7L3, AUH, AXL, AZGP1, AZIN1, B3GNT2, BCAS4, BCAT1, BCAT2, BCR, BDH2, BIRC5, BORCS5, BPGM, BPHL, BPNT2, BTAF1, BTBD16, BTBD8, C19orf12, C1S, C1orf122, C21orf91, C4A, C5AR1, C5orf34, C5orf47, C5orf63, C6orf15, C6orf52, C7orf57, CACNG5, CAD, CADM1, CARS2, CASP8AP2, CBS, CC2D2B, CCDC157, CCDC174, CCDC61, CCDC69, CCDC90B, CCN1, CCNL2, CCT4, CD34, CD37, CDH24, CDKN2C, CEACAM6, CELA1, CELA3A, CELSR1, CENPA, CENPC, CENPI, CENPT, CENPU, CEP41, CEP57, CHCHD4, CHL1, CHRDL2, CHST10, CHST6, CHUK, CIMIP5, CLCN7, CLDN12, CLDN16, CLIP4, CLK2, CLPP, CMTR2, COL4A1, COMMD5, COPB1, COPS2, COPS9, COPZ1, COX11, COX16, COX6C, CPAP, CPLANE1, CPNE1, CR1, CRK, CRLF1, CRYBB1, CSAD, CTAG1A, CTH, CTNNBIP1, CWC22, CXCR5, CYB5B, CYB5R2, CYB5R3, CYP3A4, CYP4F3, DARS1, DCD, DCLK1, DCT, DDC, DDX18, DDX3X, DDX56, DENND11, DENND5A, DEPTOR, DES, DHRS7B, DHX15, DICER1, DIO3, DIRAS3, DLD, DMAC1, DMP1, DNAJA3, DNAJC19, DNMT3L, DSC3, DTX3L, DUS4L, DUSP4, DYNLT4, DYRK1A, ECEL1, ECI1, ECT2, EEF1A1, EIF2AK1, EIF2B2, EIF2B4, ELOC, ELP4, EMC8, EPHB4, ERAL1, ERC2, ERICH4, EVC, EVI2A, FAM133B, FAM89B, FANCF, FAXC, FCSK, FEM1C, FGA, FIP1L1, FMNL1, FNBP1L, FOXP4, FRMD8, GAB2, GABRB2, GAD1, GAD2, GADL1, GBX2, GCAT, GFOD2, GINS1, GLDC, GLRX5, GMCL1, GOLIM4, GOT1, GOT1L1, GOT2, GPBAR1, GPR34, GPRIN2, GPS2, GPT, GPT2, GRB2, GRIK1, GRINA, GSDME, GUCY1A2, GYS1, H3-3B, HAO1, HAP1, HDC, HGF, HHIP, HILPDA, HOXC11, HS3ST2, HS3ST5, HSD17B10, HSD17B12, HTR3E, HUS1, HYCC2, IARS2, ICA1, IGFBP7, IL2, ILDR1, ING3, INO80B, INTS12, INTS2, INTS3, IPO13, IRS2, JHY, KAT5, KATNIP, KCMF1, KCNG4, KCNMB3, KCNMB4, KCNRG, KDM4C, KDM7A, KIAA0825, KIAA2013, KIF11, KLHDC4, KRT16, KRTAP11-1, KRTAP26-1, KYAT1, KYAT3, KYNU, LAMA3, LAMC2, LCE1C, LDLRAD3, LEMD2, LEPR, LGALS7, LHFPL7, LIMS3, LIPT1, LRRC53, LSM6, LTO1, MAFG, MAGT1, MALSU1, MAMLD1, MAPK3, MBTPS2, MCL1, MCM2, MCM4, MCOLN2, MCRS1, MDM4, MED13L, MED18, MED7, METAP2, METTL17, METTL23, METTL25, MGAT4A, MGAT4B, MIEF1, MIS18A, MIS18BP1, MKNK2, MLNR, MLST8, MOCOS, MPC2, MRGPRF, MRGPRG, MRPL1, MRPL10, MRPL17, MRPL33, MRPL34, MRPL44, MRPL58, MRPS17, MRPS24, MRPS35, MRPS5, MRPS7, MS4A5, MSLN, MST1R, MTHFD1, MTMR10, MTMR2, MTNAP1, MTO1, MTOR, MUC19, MXD3, MYLK4, MYO9A, NAIF1, NANOGNB, NCMAP, NDUFAB1, NDUFAF5, NDUFB10, NEDD1, NFS1, NGEF, NHLRC4, NICOL1, NIP7, NME5, NOA1, NOP2, NPB, NPRL3, NR0B1, NR1I3, NRDC, NREP, NSMCE1, NSRP1, NSUN4, NUDCD3, NUDT19, NUF2, NXNL1, OAT, OBSL1, ODC1, OGFOD1, ONECUT1, OR10V1, OR11H4, OR1E1, OR1L8, OR2A4, OR2A5, OR8U3, OSBP, OTUD7A, P2RX4, P2RY11, P4HA3, PABIR2, PAF1, PAPPA, PARM1, PARP4, PDIA4, PDXDC1, PDXK, PDXP, PEBP1, PENK, PEX11B, PFN1, PITRM1, PKD1L3, PKDREJ, PKHD1L1, PLA2G10, PLA2G6, PLEKHA8, PLK4, PLPBP, PLSCR1, PLXNA4, PLXNB3, PMM2, PNPO, PNPT1, POC1B, POLA2, POLDIP2, POLG2, POLR1A, POLR1B, POLR2H, POLR2I, POLR3A, PPARGC1B, PRELID3A, PRELID3B, PRG2, PROS1, PRPF31, PRPF4, PRTFDC1, PSAT1, PSMA5, PSMA7, PSMB7, PSMD7, PTAR1, PTCD3, PTGER3, PTHLH, PVR, PYGB, PYGL, PYGM, RAB11FIP1, RAB18, RAB9A, RALBP1, RANBP2, RASGEF1C, RASSF4, RBM12B, RBM8A, RENBP, REPS2, RETREG3, REXO2, RFC3, RFESD, RFTN2, RIC1, RMP64, RNASE11, RNF19B, RNF213, RPA1, RPL17, RPL30, RPL36A-HNRNPH2, RPL3L, RPL7L1, RPP30, RPRD1B, RPS11, RPS24, RPTOR, RRS1, RTL10, RTTN, SAA2, SAC3D1, SAMTOR, SASH1, SCYL1, SDHB, SDR42E2, SDS, SDSL, SEC14L5, SEC22A, SEC22B, SEC24B, SELENBP1, SENP5, SEPSECS, SERF1A, SERTAD4, SF3B4, SFXN1, SGPL1, SHMT1, SHMT2, SHOX2, SKOR2, SLC19A1, SLC19A2, SLC20A2, SLC22A13, SLC22A15, SLC22A2, SLC22A25, SLC25A32, SLC25A38, SLC25A39, SLC30A2, SLC30A9, SLC31A2, SLC43A3, SLC4A11, SLC51B, SLC67A1, SLC6A19, SLC7A6OS, SLC9A4, SMARCA1, SMARCC1, SMC2, SMU1, SNAP29, SNRPD3, SNX18, SPACA7, SPAG6, SPATA31F1, SPC24, SPMAP1, SPOUT1, SPTLC1, SPTLC2, SPTLC3, SRFBP1, SRR, SSBP1, ST7L, STIMATE, STX3, SUCLA2, SUCO, SUGCT, SUSD6, SYNDIG1, SYS1, SYT12, TAF4B, TAF7, TAMM41, TANGO6, TAPT1, TASOR2, TAT, TAX1BP3, TBC1D1, TBC1D4, TDRKH, TEX10, TEX2, TFB1M, TFIP11, THNSL1, THNSL2, TICRR, TIMM23, TIMM23B, TKTL1, TMEM132A, TMEM139, TMEM178B, TMEM179, TMEM179B, TMEM185B, TMEM200B, TMEM202, TMEM210, TMEM242, TMEM255B, TMEM273, TMEM31, TMEM74B, TMEM86A, TMX1, TOP2A, TPK1, TPX2, TRA2B, TRABD2A, TRAPPC9, TREM2, TRIM35, TRIP13, TRMT61B, TRPA1, TRPM5, TSLIG3B, TTC27, TTI2, TTLL13, TXN2, TYMP, UBALD1, UBE2D2, UBL5, UGT2B15, UPF1, VARS2, VCP, VGF, VMA12, VPS29, VRK2, WBP2, WDR5, WDR7, WDR72, WDR75, WFS1, YWHAH, YWHAQ, ZCCHC12, ZDHHC11B, ZFHX3, ZNF148, ZNF223, ZNF431, ZNF572, ZNF680, ZNF764, ZNF841, ZSCAN1

Column: 41467_2025_56130_MOESM9_ESM.xlsx-LFQ_intensity_-_all-T_Gene_names
Genes (2146): AAAS, AARS2, AATF, ABCB10, ABCB7, ABCB8, ABCC1, ABCC4, ABCC5, ABCD1, ABCD3, ABCE1, ABHD10, ABHD11, ABHD16A, ABHD4, ABL1, ACAA1, ACAA2, ACAD10, ACAD8, ACAD9, ACADM, ACADS, ACADSB, ACADVL, ACAT1, ACBD5, ACIN1, ACO2, ACOT13, ACOT8, ACOT9, ACOX1, ACOX3, ACSF2, ACSF3, ACSL1, ACSL3, ACSL4, ACSL6, ACSM3, ACSS1, ACTB, ACTG1, ACTL6A, ACTN1, ACTN4, ACTR2, ACTR3, ADAM10, ADAM12, ADAM9, ADAR, ADCK1, ADCK5, ADD1, ADPGK, ADPRS, AFDN, AFG1L, AFG3L2, AGK, AGPAT1, AGPAT5, AGPS, AHCTF1, AHNAK, AIFM1, AK2, AK3, AK4, AKAP1, AKR1A1, AKR7A2, ALAS1, ALDH18A1, ALDH1A2, ALDH1B1, ALDH1L1, ALDH1L2, ALDH2, ALDH4A1, ALDH5A1, ALDH6A1, ALDH9A1, ALDOA, ALG1, ALG2, ALG6, ALKBH1, ALKBH7, ALYREF, AMFR, AMOTL1, ANAPC7, ANO10, ANO6, ANTXR2, ANXA1, AP1B1, AP1G1, AP2A1, AP2A2, AP2B1, AP2M1, AP2S1, API5, APMAP, APOBEC3C, APOBR, APOC3, APOE, APOL2, APOO, APOOL, ARAP3, ARF6, ARFGAP2, ARG2, ARHGAP11A, ARHGAP21, ARHGEF1, ARHGEF2, ARID3B, ARL15, ARL2, ARL6IP1, ARL8B, ARMC1, ARMC10, ARMCX3, ARPC1B, ARPC2, ARPC4, ASAH1, ASTE1, ATAD1, ATAD2, ATAD3A, ATAD3B, ATG9A, ATIC, ATL2, ATL3, ATP11C, ATP13A1, ATP1A1, ATP1B1, ATP1B3, ATP23, ATP2A2, ATP2A3, ATP2B1, ATP2B4, ATP5F1A, ATP5F1B, ATP5F1C, ATP5F1D, ATP5ME, ATP5MF, ATP5MG, ATP5MJ, ATP5MK, ATP5PB, ATP5PD, ATP5PO, ATP6V0A1, ATP6V0A2, ATP6V0D1, ATP7A, ATPAF1, ATPAF2, AUH, AUP1, AURKB, BAG2, BAIAP2, BAK1, BAX, BAZ1B, BBC3, BCAP31, BCAR1, BCAS2, BCAT2, BCKDHA, BCKDHB, BCKDK, BCL2L1, BCL2L11, BCL2L13, BCLAF1, BCR, BCS1L, BID, BMP2K, BOP1, BPHL, BPNT1, BRD9, BRIX1, BSG, BST2, BTN2A1, BYSL, C1QBP, C1orf35, C2CD2L, C8orf82, CALCOCO2, CALR, CALU, CAND1, CANX, CAP1, CAPN1, CAPN5, CAPRIN1, CAPZA1, CAPZB, CARD19, CARS2, CAT, CAVIN1, CBR1, CBR4, CCAR1, CCAR2, CCDC127, CCDC137, CCDC47, CCDC51, CCDC59, CCDC71L, CCDC86, CCDC90B, CCNB1, CCNY, CCT2, CCT3, CCT4, CCT5, CCT6A, CCT7, CCT8, CD151, CD2AP, CD300A, CD44, CD46, CD47, CD53, CD55, CD59, CD81, CD84, CDC42, CDC42BPA, CDC5L, CDCA8, CDCP1, CDIPT, CDK1, CDK5RAP1, CDK5RAP3, CDKAL1, CDS2, CEBPZ, CELF2, CENPF, CENPV, CERS2, CFL1, CHAMP1, CHCHD1, CHCHD3, CHCHD4, CHCHD6, CHDH, CHERP, CHID1, CHP1, CHTOP, CISD1, CISD2, CIT, CKAP5, CLASP1, CLCC1, CLIC1, CLIC2, CLIC4, CLINT1, CLPB, CLPP, CLPTM1, CLPTM1L, CLPX, CLTA, CLTC, CLUL1, CLYBL, CMAS, CMC1, CMPK2, CMSS1, CMTM6, CNNM3, CNNM4, CNP, CNPY2, CNPY3, COA1, COA3, COA6, COA7, COASY, COIL, COLGALT1, COMT, COMTD1, COPA, COPB1, COPB2, COPE, COPG2, COPZ1, COQ3, COQ5, COQ6, COQ7, COQ8A, COQ8B, COQ9, CORO1A, CORO1B, CORO1C, CORO2A, COX11, COX15, COX18, COX20, COX4I1, COX5A, COX5B, COX6A1, COX6B1, COX6C, COX7A2L, COX7C, COXFA4, CPOX, CPS1, CPT1A, CPT2, CRAT, CRTAP, CRYZ, CS, CSTF1, CTCF, CTNND1, CTPS2, CTSA, CTSB, CTSD, CTSS, CTTN, CUTA, CYB5B, CYB5R1, CYB5R3, CYC1, CYCS, CYFIP1, CYP20A1, CYP51A1, CYRIB, CYSTM1, D2HGDH, DAB2, DAD1, DAG1, DAP3, DAPK1, DAPK3, DARS1, DARS2, DAZAP1, DBN1, DBT, DCAF13, DCAKD, DCXR, DDB1, DDOST, DDRGK1, DDX1, DDX17, DDX18, DDX21, DDX24, DDX27, DDX28, DDX39A, DDX39B, DDX41, DDX47, DDX5, DDX50, DDX52, DDX54, DDX55, DDX56, DDX6, DECR1, DECR2, DEK, DERL1, DGUOK, DHCR24, DHCR7, DHODH, DHRS1, DHRS2, DHRS4, DHRS9, DHTKD1, DHX15, DHX30, DHX9, DIABLO, DIAPH1, DIMT1, DIP2B, DKC1, DLAT, DLD, DLG1, DLST, DMAC2, DMAC2L, DMD, DNAJA1, DNAJA2, DNAJA3, DNAJB1, DNAJB11, DNAJB12, DNAJC1, DNAJC10, DNAJC11, DNAJC19, DNAJC3, DNAJC5, DNM2, DNPEP, DNTTIP2, DOCK8, DPM1, DSC2, DSG1, DSG2, DSP, DTYMK, DUS2, DUSP11, DUT, EARS2, EBNA1BP2, EBP, ECH1, ECHDC1, ECHDC3, ECHS1, ECI1, ECI2, ECSIT, EEF1G, EEF2, EEIG2, EFR3A, EFTUD2, EHHADH, EIF2S1, EIF3A, EIF3B, EIF3E, EIF3F, EIF3G, EIF3I, EIF3J, EIF3L, EIF3M, EIF4A1, EIF4A3, EIF4G1, EIF4G2, EIF6, ELAC2, ELAVL1, ELMOD2, ELOVL1, ELOVL5, EMC1, EMC3, EMC7, EMD, EMG1, ENDOD1, ENDOG, ENO1, ENPP3, EP400, EPB41, EPB41L2, EPB41L5, EPHX1, EPN1, EPN2, EPPK1, EPRS1, EPS15, EPS15L1, EPX, ERAL1, ERAP1, ERBIN, ERGIC1, ERH, ERI1, ERLEC1, ERLIN1, ERLIN2, ERMP1, ERO1A, ERP29, ERP44, ESYT1, ESYT2, ETFA, ETFB, ETFDH, ETFRF1, ETHE1, EXD2, EXOC1, EXOC2, EXOC3, EXOC3L2, EXOC4, EXOC6, EXOC8, EXOG, EXOSC10, EXOSC3, EXOSC9, EZR, F11R, FADS1, FADS3, FAF2, FAHD1, FAHD2A, FAHD2B, FAM162A, FAM234A, FAR1, FARP2, FARS2, FASN, FASTKD1, FASTKD2, FASTKD3, FASTKD4, FASTKD5, FAU, FBL, FBXL6, FCGR2A, FCHO2, FDFT1, FDPS, FDX1, FDXR, FECH, FEM1B, FERMT3, FH, FIBP, FIP1L1, FIS1, FKBP8, FLAD1, FLII, FLNA, FLNB, FLNC, FLOT1, FLOT2, FLVCR1, FMNL1, FMNL3, FOXRED1, FPGS, FRG1, FSCN1, FTSJ3, FUBP3, FUNDC1, FUNDC2, FUS, G3BP1, G3BP2, G6PD, GADD45GIP1, GANAB, GAPDH, GAR1, GART, GATAD2A, GATB, GATC, GATD3, GCAT, GCDH, GDAP1, GDI2, GDPD1, GET3, GFER, GFM1, GFM2, GHITM, GK2, GLB1, GLG1, GLOD4, GLRX2, GLRX5, GLS, GLUD1, GLUD2, GLUL, GLYR1, GNA11, GNA13, GNAI2, GNAI3, GNAQ, GNAS, GNB1, GNB2, GNB4, GNL3, GNPAT, GOLGA2, GOLGA7, GOLT1B, GOT2, GP1BB, GPAM, GPATCH4, GPD1L, GPD2, GPRC5C, GRB2, GRHPR, GRPEL1, GRPEL2, GRSF1, GRWD1, GSR, GSTK1, GSTP1, GTF2I, GTPBP10, GTPBP2, GTPBP3, GTPBP4, GTPBP6, GTPBP8, GUF1, GUK1, GUSB, GYPC, H1-10, H1-2, H1-5, H3-3A, H3C15, H4C1, HACD3, HACL1, HACL2, HADH, HADHA, HADHB, HAGH, HARS2, HAX1, HCCS, HCFC1, HDHD3, HDHD5, HEATR1, HEPH, HEXB, HIBADH, HIBCH, HIGD1A, HIGD2A, HINT2, HIP1, HIP1R, HIRA, HK1, HK2, HM13, HMGA1, HMGCL, HMOX2, HNRNPA0, HNRNPA2B1, HNRNPA3, HNRNPAB, HNRNPD, HNRNPDL, HNRNPF, HNRNPH1, HNRNPH3, HNRNPK, HNRNPL, HNRNPM, HNRNPR, HNRNPU, HNRNPUL1, HNRNPUL2, HOXB4, HP1BP3, HS2ST1, HSCB, HSD17B10, HSD17B11, HSD17B12, HSD17B4, HSD17B7, HSD17B8, HSDL1, HSDL2, HSP90AA1, HSP90AB1, HSP90B1, HSPA5, HSPA8, HSPA9, HSPB1, HSPD1, HSPE1, HTATIP2, HTRA2, HYCC1, HYOU1, IARS1, IARS2, IBA57, ICAM1, ICAM2, IDE, IDH2, IDH3A, IDH3B, IDH3G, IDI1, IFNGR1, IGF2BP1, IGF2BP2, IGF2BP3, IGF2R, IGSF3, IKBIP, ILF2, ILF3, IMMP1L, IMMP2L, IMMT, IMP3, IMP4, INCENP, INPPL1, IPO5, IQGAP1, IQGAP2, IRAG2, ISCU, ISOC1, ISOC2, ITGA4, ITGA5, ITGAV, ITGB1, ITPR1, ITPR2, ITSN2, JAK1, JUP, KARS1, KDM1A, KDM5B, KGD4, KHDRBS1, KHSRP, KIDINS220, KIF14, KIF22, KIT, KLF1, KPLCE, KPNA2, KPNB1, KPRP, KRR1, KRT18, KTN1, KYAT3, L2HGDH, LACTB, LACTB2, LAP3, LARP1, LARP4, LARS2, LAS1L, LASP1, LBR, LCLAT1, LCP1, LDAH, LDHA, LDHB, LEMD2, LETM1, LETMD1, LGALS1, LGALS8, LIAS, LIG3, LIMA1, LIPT2, LLGL2, LMAN1, LMAN2, LMNA, LMNB1, LMNB2, LMO7, LMTK2, LNPEP, LONP1, LONP2, LPCAT1, LPCAT2, LRCH1, LRCH4, LRPPRC, LRRC4B, LRRC59, LRRC8A, LRRC8B, LRRC8C, LRRC8D, LSG1, LSR, LSS, LUZP1, LYAR, LYN, LYPLA1, LYPLAL1, LYRM2, LYRM4, LYRM7, LZTR1, LZTS2, M6PR, MACF1, MACO1, MACROD1, MACROH2A1, MAGEB2, MAGEC1, MAK16, MALSU1, MANF, MAOA, MAP7, MAP7D1, MARCKS, MARS2, MATR3, MAVS, MBD4, MBLAC2, MBOAT7, MCAM, MCAT, MCCC1, MCCC2, MCL1, MCM2, MCM3, MCM4, MCM5, MCM6, MCM7, MCU, MCUB, MCUR1, MDC1, MDH1, MDH2, ME2, MECR, MESD, METAP1D, METTL15, METTL17, METTL8, MFF, MFGE8, MFN1, MFN2, MGME1, MGST1, MGST3, MIA3, MICAL2, MICOS13, MICU1, MICU2, MIEF1, MIGA2, MILR1, MIMS1, MIMS2, MINPP1, MIPEP, MISO1, MIX23, MKI67, MLEC, MLYCD, MMAB, MME, MMGT1, MMUT, MOCS1, MOGS, MORF4L1, MOSPD2, MOV10, MPC1, MPC2, MPDU1, MPG, MPHOSPH10, MPP1, MPST, MPV17, MPV17L2, MPZL1, MRM1, MRM2, MRM3, MRPL1, MRPL10, MRPL11, MRPL12, MRPL13, MRPL14, MRPL15, MRPL16, MRPL17, MRPL18, MRPL19, MRPL2, MRPL20, MRPL21, MRPL22, MRPL23, MRPL24, MRPL27, MRPL28, MRPL3, MRPL30, MRPL32, MRPL33, MRPL34, MRPL35, MRPL37, MRPL38, MRPL39, MRPL4, MRPL40, MRPL41, MRPL43, MRPL44, MRPL45, MRPL46, MRPL47, MRPL48, MRPL49, MRPL50, MRPL51, MRPL53, MRPL55, MRPL57, MRPL58, MRPL9, MRPS10, MRPS11, MRPS12, MRPS14, MRPS15, MRPS16, MRPS17, MRPS18A, MRPS18B, MRPS18C, MRPS2, MRPS22, MRPS23, MRPS24, MRPS25, MRPS26, MRPS27, MRPS28, MRPS30, MRPS31, MRPS33, MRPS34, MRPS35, MRPS5, MRPS6, MRPS7, MRPS9, MRRF, MRS2, MSN, MSRB2, MT-ATP8, MT-CO1, MT-CO2, MT-CO3, MT-ND1, MT-ND4, MT-ND5, MTCH1, MTCH2, MTDH, MTERF1, MTERF2, MTERF3, MTERF4, MTFMT, MTFP1, MTFR1L, MTFR2, MTG1, MTG2, MTHFD1, MTHFD1L, MTHFD2, MTHFS, MTIF2, MTIF3, MTNAP1, MTO1, MTPAP, MTRES1, MTREX, MTRF1, MTRF1L, MTRFR, MTX1, MTX2, MUL1, MUS81, MYADM, MYBBP1A, MYDGF, MYH10, MYH9, MYO18A, MYO19, MYO1C, MYO1D, MYO6, NADK2, NAP1L1, NAPA, NARS2, NAT10, NAXD, NAXE, NBAS, NCBP1, NCBP2AS2, NCKAP1, NCLN, NCSTN, NDC1, NDUFA10, NDUFA11, NDUFA12, NDUFA13, NDUFA2, NDUFA3, NDUFA5, NDUFA6, NDUFA7, NDUFA8, NDUFA9, NDUFAB1, NDUFAF1, NDUFAF2, NDUFAF3, NDUFAF4, NDUFAF5, NDUFAF6, NDUFAF7, NDUFB1, NDUFB10, NDUFB11, NDUFB3, NDUFB4, NDUFB5, NDUFB6, NDUFB7, NDUFB8, NDUFB9, NDUFS1, NDUFS2, NDUFS3, NDUFS4, NDUFS5, NDUFS6, NDUFS7, NDUFS8, NDUFV1, NDUFV2, NDUFV3, NECTIN2, NEO1, NES, NEU3, NF2, NFS1, NFU1, NGDN, NHERF1, NHERF2, NHP2, NHSL3, NIBAN1, NIBAN2, NIF3L1, NIFK, NIP7, NIPSNAP1, NIPSNAP2, NIPSNAP3A, NIPSNAP3B, NIT1, NIT2, NLN, NLRX1, NMD3, NME1, NME3, NME6, NMNAT3, NNT, NOA1, NOC2L, NOC4L, NOL10, NOL11, NOL6, NOL7, NOL9, NOLC1, NOMO1, NONO, NOP2, NOP53, NOP56, NOP58, NOSTRIN, NOTCH1, NPEPPS, NPLOC4, NPM1, NPTN, NRAS, NSA2, NSDHL, NSF, NSUN2, NSUN4, NSUN5, NT5C, NT5C3A, NT5DC2, NT5DC3, NTPCR, NUBPL, NUCLEOLIN, NUDT19, NUDT21, NUDT6, NUDT8, NUDT9, NUMA1, NUP107, NUP133, NUP153, NUP155, NUP160, NUP188, NUP205, NUP210, NUP214, NUP35, NUP37, NUP43, NUP50, NUP54, NUP62, NUP85, NUP88, NUP93, NUP98, NUSAP1, NXF1, OAT, OCIAD1, ODR4, OGDH, OMA1, OPA1, OPA3, OSBP, OSBPL7, OSBPL8, OSGEPL1, OSTC, OXA1L, OXCT1, OXNAD1, OXSM, P3H1, P4HA1, P4HA2, P4HB, PA2G4, PABPC1, PABPC4, PABPN1, PACSIN3, PAICS, PAK1IP1, PALM, PAM16, PANX1, PARK7, PARL, PARP1, PARP2, PARS2, PC, PCBP1, PCCA, PCCB, PCK2, PCM1, PCMT1, PCNX3, PCYOX1, PCYOX1L, PDCD11, PDCD6, PDCD6IP, PDE12, PDF, PDHA1, PDHB, PDHX, PDIA3, PDIA4, PDIA5, PDIA6, PDK1, PDK2, PDK3, PDLIM1, PDLIM7, PDP1, PDP2, PDPR, PDSS1, PDSS2, PEAK1, PECR, PELP1, PES1, PEX1, PEX10, PEX11B, PEX12, PEX13, PEX14, PEX16, PEX26, PEX3, PEX6, PFN1, PGAM5, PGK1, PGRMC1, PGRMC2, PGS1, PHB1, PHB2, PHF6, PHGDH, PI4K2A, PI4KA, PICALM, PIEZO1, PIGK, PIGS, PIGT, PIGU, PIK3C2A, PISD, PITRM1, PKM, PKMYT1, PKP2, PKP3, PLD1, PLD3, PLD6, PLEC, PLEKHA5, PLIN3, PLK1, PLOD1, PLOD3, PLP2, PLPBP, PLSCR1, PLXNA1, PLXNB2, PML, PMPCA, PMPCB, PNKD, PNPLA6, PNPLA8, PNPT1, POFUT1, POGZ, POLDIP2, POLDIP3, POLG, POLG2, POLR1A, POLR2B, POLRMT, POR, PPA2, PPAN, PPIA, PPIB, PPIF, PPIL2, PPOX, PPP1CA, PPP1CB, PPP1CC, PPP1R12A, PPP1R16A, PPP1R16B, PPP1R18, PPP1R9B, PPP2R1A, PPT1, PPTC7, PRAME, PRC1, PRCP, PRDX1, PRDX3, PRDX4, PRDX5, PRDX6, PREB, PRELID1, PREPL, PRG2, PRKACA, PRKAR1A, PRKAR2A, PRKCSH, PRKDC, PRKRA, PRORP, PRPF19, PRPF3, PRPF4, PRPF6, PRPF8, PRRC2C, PRSS21, PRXL2A, PSAP, PSIP1, PSMA6, PSMB2, PSMC1, PSMD11, PSMD6, PSMD7, PTBP1, PTCD1, PTCD2, PTCD3, PTDSS1, PTGES2, PTGFRN, PTGR3, PTGS1, PTK7, PTPMT1, PTPN1, PTPRA, PTPRC, PTPRJ, PTPRS, PTRH1, PTRH2, PUF60, PUM3, PURA, PUS1, PUSL1, PWP2, PXMP2, PXMP4, PYCR1, PYCR2, QDPR, QRSL1, QTRT1, QTRT2, RAB10, RAB11B, RAB11FIP1, RAB11FIP5, RAB14, RAB18, RAB1A, RAB1B, RAB21, RAB23, RAB24, RAB27A, RAB27B, RAB31, RAB32, RAB35, RAB3GAP2, RAB5A, RAB5B, RAB5C, RAB7A, RAB8A, RAB8B, RAC2, RACGAP1, RACK1, RAE1, RAI14, RALA, RALB, RALY, RAN, RANBP2, RANGAP1, RAP1B, RAP2B, RAP2C, RARS1, RARS2, RAVER1, RBBP4, RBFA, RBM12B, RBM14, RBM15, RBM17, RBM25, RBM28, RBM34, RBM39, RBM4, RBMX, RCC1, RCC1L, RCL1, RCN1, RDH10, RDH11, RDH13, RDH14, RDX, RECQL4, REEP5, REEP6, RER1, RETREG3, RETSAT, REXO2, RHOA, RHOBTB3, RHOG, RHOT1, RHOT2, RIDA, RIF1, RING1, RINT1, RMDN1, RMDN2, RMDN3, RMND1, RO60, ROMO1, ROR2, RP2, RPA1, RPF2, RPIA, RPL10A, RPL11, RPL12, RPL13, RPL14, RPL15, RPL17, RPL18, RPL18A, RPL19, RPL21, RPL22, RPL23, RPL23A, RPL24, RPL26, RPL27, RPL27A, RPL28, RPL29, RPL3, RPL30, RPL31, RPL32, RPL34, RPL38, RPL4, RPL5, RPL6, RPL7, RPL7A, RPL7L1, RPL8, RPL9, RPLP1, RPLP2, RPN1, RPN2, RPS10, RPS11, RPS12, RPS13, RPS14, RPS15, RPS15A, RPS16, RPS17, RPS18, RPS19, RPS2, RPS20, RPS23, RPS24, RPS25, RPS3, RPS3A, RPS4X, RPS5, RPS6, RPS7, RPS8, RPS9, RPSA, RPUSD3, RPUSD4, RRAS, RRAS2, RRBP1, RRP1, RRP12, RRP1B, RRP36, RRP8, RRS1, RSBN1L, RSL1D1, RSPRY1, RTCB, RTN3, RTN4, RTN4IP1, RUVBL1, RUVBL2, S100A8, SACM1L, SAFB, SAMM50, SAR1A, SARNP, SARS2, SART1, SCAMP1, SCAMP2, SCAMP3, SCCPDH, SCFD1, SCFD2, SCO1, SCO2, SCP2, SCRIB, SDCBP, SDF2L1, SDHA, SDHAF2, SDHB, SDHC, SDHD, SDR39U1, SEC11A, SEC22B, SEC24C, SEC61B, SEC62, SEC63, SEH1L, SEL1L, SELENOI, SELENOO, SELPLG, SEMA4C, SERBP1, SERPINH1, SETD9, SF3A1, SF3A2, SF3A3, SF3B1, SF3B2, SF3B3, SFPQ, SFXN1, SFXN2, SFXN3, SFXN4, SFXN5, SGPL1, SH2D3C, SHC1, SHKBP1, SHMT2, SIN3A, SIPA1, SIPA1L1, SIRT3, SIRT5, SIRT7, SLC12A2, SLC12A4, SLC16A1, SLC19A1, SLC1A4, SLC1A5, SLC25A1, SLC25A10, SLC25A11, SLC25A12, SLC25A13, SLC25A15, SLC25A17, SLC25A19, SLC25A20, SLC25A21, SLC25A22, SLC25A23, SLC25A24, SLC25A25, SLC25A26, SLC25A29, SLC25A3, SLC25A32, SLC25A33, SLC25A36, SLC25A38, SLC25A4, SLC25A40, SLC25A42, SLC25A44, SLC25A46, SLC25A5, SLC25A51, SLC25A6, SLC26A2, SLC27A2, SLC27A4, SLC29A1, SLC29A2, SLC2A1, SLC30A1, SLC30A9, SLC33A1, SLC35A4, SLC35B2, SLC35F2, SLC38A1, SLC38A2, SLC38A5, SLC39A14, SLC39A7, SLC3A2, SLC43A1, SLC43A3, SLC44A1, SLC44A2, SLC4A2, SLC5A3, SLC5A6, SLC6A8, SLC7A1, SLC7A5, SLC9A1, SLIRP, SLTM, SMARCA4, SMARCA5, SMARCC1, SMARCD1, SMC1A, SMC3, SMCHD1, SMDT1, SMIM1, SMIM12, SMIM20, SMPD4, SMU1, SNAP23, SNAP29, SND1, SNRNP200, SNRNP40, SNRNP70, SNRPA, SNRPA1, SNRPD1, SNRPD2, SNRPD3, SNRPE, SNTB2, SNU13, SNX9, SOAT1, SOD1, SOD2, SON, SORBS1, SORT1, SPCS2, SPCS3, SPECC1L, SPG7, SPI1, SPN, SPOUT1, SPR, SPRY4, SPRYD4, SPTA1, SPTAN1, SPTBN1, SPTBN2, SPTLC1, SPTLC2, SQLE, SQOR, SQSTM1, SREK1IP1, SRP14, SRP68, SRP72, SRP9, SRPRA, SRPRB, SRRM1, SRRM2, SRRT, SRSF1, SRSF10, SRSF3, SRSF6, SRSF7, SRSF9, SSB, SSBP1, SSR1, SSR4, SSRP1, STAG2, STAMBP, STAR, STARD7, STAU1, STAU2, STEAP3, STIM1, STING1, STOM, STOML2, STON2, STRN, STT3A, STT3B, STUB1, STX10, STX12, STX17, STX18, STX3, STX4, STX7, STXBP1, STXBP2, STXBP3, STXBP5, SUCLA2, SUCLG1, SUCLG2, SUGCT, SUMF2, SUN1, SUN2, SUOX, SUPT16H, SUPT5H, SUPV3L1, SURF1, SURF4, SYMPK, SYNCRIP, SYNE1, SYNGR2, SYNJ2BP, SYVN1, TACO1, TAF15, TAGLN2, TAMM41, TAOK3, TAP1, TAP2, TAPBP, TARDBP, TARS2, TATDN1, TBC1D10A, TBC1D24, TBL2, TBL3, TBXAS1, TCERG1, TCOF1, TCP1, TDRKH, TECR, TEFM, TEX10, TFAM, TFAP4, TFB1M, TFB2M, TFR2, TFRC, TGFB1, TGFBR1, TGFBR3, THAP11, THEM4, THEM6, THNSL1, THOC1, THOC2, THRAP3, TIMCC, TIMM10, TIMM10B, TIMM13, TIMM17A, TIMM17B, TIMM21, TIMM22, TIMM29, TIMM44, TIMM50, TIMM9, TIMMDC1, TIMP1, TJP1, TJP2, TLN1, TM9SF2, TM9SF3, TM9SF4, TMA16, TMBIM6, TMCO1, TMED10, TMED9, TMEM109, TMEM11, TMEM126A, TMEM126B, TMEM135, TMEM14C, TMEM154, TMEM160, TMEM177, TMEM209, TMEM214, TMEM223, TMEM242, TMEM256, TMEM259, TMEM33, TMEM41B, TMEM43, TMEM63B, TMEM65, TMEM69, TMEM70, TMEM97, TMLHE, TMOD3, TMPO, TMPPE, TMT1A, TMUB1, TMX1, TMX2, TMX3, TMX4, TNFRSF10A, TNFRSF8, TNPO1, TOE1, TOLLIP, TOMM20, TOMM22, TOMM40, TOMM40L, TOMM5, TOMM7, TOMM70, TOP1, TOP1MT, TOP2A, TOP2B, TOP3A, TOR1A, TOR1AIP1, TOR1AIP2, TOR1B, TOR4A, TPI1, TPP1, TPP2, TPR, TPRN, TPX2, TRA2B, TRABD, TRAM1, TRAP1, TRAPPC9, TRIM21, TRIM28, TRIM4, TRIP12, TRIT1, TRMT1, TRMT10C, TRMT11, TRMT2A, TRMT2B, TRMT5, TRMT61B, TRMU, TRNT1, TRPM4, TRPV2, TRUB1, TRUB2, TSC22D4, TSFM, TSPO, TST, TTC1, TTC19, TTC7B, TTN, TUFM, TWNK, TXN2, TXNDC5, TXNIP, TXNRD2, TYK2, U2AF2, U2SURP, UBA1, UBAP2L, UBE4A, UBTF, UBXN4, UCP2, UFD1, UFL1, UFSP2, UGGT1, UMPS, UNC13D, UNC5B, UNG, UPF1, UQCC1, UQCC6, UQCR10, UQCRB, UQCRC1, UQCRC2, UQCRH, UQCRQ, USP10, USP20, USP30, USP39, USP54, UTP11, UTP14A, UTP15, UTP18, UTP20, UTP4, UTRN, VAMP8, VAPA, VAPB, VARS2, VASP, VAT1, VCL, VCP, VDAC1, VDAC2, VDAC3, VIM, VKORC1L1, VPS13A, VPS35, VPS45, VWA8, WARS1, WARS2, WBP2, WDFY1, WDR1, WDR12, WDR3, WDR36, WDR43, WDR46, WDR74, WT1, XPNPEP1, XPNPEP3, XPO1, XPR1, XRCC5, XRCC6, XRN2, YARS2, YBX1, YES1, YME1L1, YWHAB, YWHAE, YWHAG, YWHAQ, YWHAZ, ZC3H11A, ZC3H18, ZC3HAV1, ZDHHC5, ZFP91, ZFR, ZMPSTE24, ZNF326, ZNF512, ZNF593, ZNF622, ZW10

Column: 41467_2025_56130_MOESM9_ESM.xlsx-filtered-imputed-norm_LFQ-Unnamed_1
Genes (679): AARS2, ABCB10, ABCB7, ABCB8, ABCD1, ABCD3, ABHD10, ABHD11, ABHD16A, ACAA1, ACAA2, ACAD10, ACAD8, ACAD9, ACADM, ACADS, ACADSB, ACADVL, ACAT1, ACBD5, ACO2, ACOT13, ACOT8, ACOT9, ACOX1, ACOX3, ACSF2, ACSF3, ACSL1, ACSL4, ACSM3, ADCK1, ADPGK, AFG3L2, AGK, AGPAT5, AGPS, AIFM1, AK2, AK3, AK4, AKAP1, AKR7A2, ALDH18A1, ALDH1B1, ALDH1L2, ALDH2, ALDH4A1, ALDH5A1, ALDH6A1, ALDH9A1, ALDOA, ALKBH7, APOBR, APOO, APOOL, ARG2, ARL2, ARL6IP1, ARL8B, ARMC1, ARMC10, ARMCX3, ATAD3A, ATAD3B, ATP5F1A, ATP5F1B, ATP5F1C, ATP5F1D, ATP5ME, ATP5MF, ATP5MG, ATP5MK, ATP5PB, ATP5PD, ATP5PO, ATPAF1, AUH, BAK1, BAX, BCAT2, BCKDK, BCL2L1, BCL2L13, BCS1L, BID, BRIX1, C1QBP, C8orf82, CALU, CARD19, CAT, CBR4, CCDC127, CENPF, CHCHD1, CHCHD3, CHCHD4, CHDH, CHID1, CISD1, CLCC1, CLPB, CLPP, CLPX, CMPK2, CNP, COA1, COA3, COA7, COMTD1, COQ3, COQ8A, COQ8B, COX11, COX20, COX4I1, COX5A, COX5B, COX6A1, COX6B1, COX6C, COXFA4, CPOX, CPT1A, CPT2, CRYZ, CS, CTPS2, CYB5B, CYB5R1, CYB5R3, CYC1, CYCS, DAP3, DARS2, DBT, DCXR, DDX28, DECR1, DECR2, DGUOK, DHODH, DHRS1, DHRS2, DHRS4, DHTKD1, DHX30, DIABLO, DLAT, DLD, DLST, DMAC2, DMAC2L, DNAJA3, DNAJC11, DTYMK, DUT, EARS2, ECH1, ECHDC3, ECHS1, ECI1, ECI2, EHHADH, ELAC2, ENDOG, ERAL1, ERAP1, ETFA, ETFB, ETFDH, ETHE1, EXD2, FAF2, FAHD1, FAHD2A, FAM162A, FAR1, FARS2, FASTKD1, FASTKD2, FASTKD4, FASTKD5, FDPS, FDX1, FDXR, FECH, FEM1B, FH, FIS1, FKBP8, FLAD1, FOXRED1, FPGS, FUNDC1, FUNDC2, GATB, GATD3, GCAT, GCDH, GDAP1, GDI2, GFM1, GFM2, GHITM, GLOD4, GLS, GLUD1, GNPAT, GOT2, GPAM, GPD2, GRHPR, GRPEL1, GRPEL2, GRSF1, GSR, GSTK1, GTPBP10, GTPBP3, GTPBP6, GUF1, H3C15, HACL1, HADH, HADHA, HADHB, HAGH, HARS2, HAX1, HCCS, HDHD5, HEATR1, HIBADH, HIBCH, HIGD1A, HIGD2A, HK1, HK2, HMGCL, HNRNPA3, HSD17B10, HSD17B4, HSD17B7, HSD17B8, HSDL1, HSDL2, HSPA9, HSPD1, HSPE1, HTATIP2, HTRA2, IARS2, IBA57, IDH2, IDH3A, IDH3B, IDH3G, IGF2BP2, IMMP1L, IMMT, IPO5, ISOC2, ITGA4, KARS1, KGD4, KYAT3, L2HGDH, LACTB, LACTB2, LAP3, LARS2, LDAH, LDHA, LDHB, LETM1, LETMD1, LIAS, LONP1, LONP2, LRPPRC, LYPLA1, LYPLAL1, LYRM7, MACROD1, MARCHF5, MARCKS, MARS2, MAVS, MCAT, MCCC1, MCCC2, MCL1, MCU, MCUB, MCUR1, MDH2, ME2, MECR, MFF, MFN2, MGME1, MGST1, MGST3, MIEF1, MIMS2, MINPP1, MIPEP, MIX23, MLYCD, MMAB, MMUT, MOCS1, MPV17, MPV17L2, MRPL1, MRPL10, MRPL11, MRPL12, MRPL13, MRPL14, MRPL15, MRPL16, MRPL17, MRPL18, MRPL19, MRPL20, MRPL21, MRPL22, MRPL23, MRPL24, MRPL27, MRPL28, MRPL3, MRPL32, MRPL33, MRPL34, MRPL37, MRPL38, MRPL39, MRPL4, MRPL40, MRPL41, MRPL43, MRPL44, MRPL45, MRPL46, MRPL47, MRPL48, MRPL50, MRPL53, MRPL55, MRPL57, MRPL58, MRPL9, MRPS10, MRPS11, MRPS12, MRPS15, MRPS16, MRPS17, MRPS18A, MRPS18B, MRPS2, MRPS22, MRPS23, MRPS24, MRPS25, MRPS27, MRPS28, MRPS30, MRPS31, MRPS33, MRPS34, MRPS35, MRPS5, MRPS6, MRPS7, MRPS9, MRRF, MRS2, MT-ATP8, MT-CO2, MT-ND4, MT-ND5, MTCH1, MTCH2, MTFP1, MTFR2, MTG2, MTHFD1L, MTHFD2, MTIF2, MTNAP1, MTO1, MTPAP, MTREX, MTRF1, MTX1, MTX2, MUL1, MYBBP1A, NADK2, NARS2, NDUFA10, NDUFA12, NDUFA13, NDUFA5, NDUFA6, NDUFA7, NDUFA8, NDUFA9, NDUFAB1, NDUFAF2, NDUFAF4, NDUFAF6, NDUFAF7, NDUFB10, NDUFB11, NDUFB3, NDUFB4, NDUFB5, NDUFB6, NDUFB7, NDUFB9, NDUFS1, NDUFS2, NDUFS3, NDUFS5, NDUFS6, NDUFS7, NDUFS8, NDUFV1, NDUFV2, NFS1, NFU1, NIBAN2, NIF3L1, NIPSNAP1, NIPSNAP2, NIPSNAP3A, NIT2, NLN, NME1, NME3, NMNAT3, NNT, NOA1, NOLC1, NPEPPS, NSUN2, NT5DC2, NT5DC3, NUDT19, NUDT8, NUP153, OAT, OCIAD1, OGDH, OMA1, OPA1, OPA3, OXA1L, OXCT1, OXNAD1, PAM16, PARK7, PARL, PC, PCCA, PCCB, PCK2, PCMT1, PDE12, PDHA1, PDHB, PDHX, PDK3, PDPR, PECR, PEX11B, PEX14, PEX16, PEX3, PGAM5, PHB1, PHB2, PITRM1, PKM, PLD3, PLPBP, PMPCA, PMPCB, PNKD, PNPLA8, PNPT1, POLDIP2, POLG, POLRMT, PPA2, PPIA, PPIF, PPOX, PPTC7, PRDX3, PRDX4, PRDX5, PRG2, PRKAR2A, PRORP, PRPF8, PTCD2, PTCD3, PTGES2, PTPMT1, PTRH1, PTRH2, PUS1, PUSL1, PXMP2, PXMP4, PYCR1, PYCR2, QDPR, QRSL1, QTRT1, QTRT2, RAN, RARS2, RCC1L, RDH13, RDH14, REXO2, RHOT1, RHOT2, RIDA, RMDN1, RMDN2, RMDN3, RMND1, ROMO1, RPF2, RPL15, RPL19, RPL29, RPLP1, RPUSD3, RSL1D1, RTN4IP1, SAMM50, SAR1A, SARS2, SCCPDH, SCO1, SCO2, SCP2, SDHA, SDHB, SDHC, SDR39U1, SELPLG, SF3B1, SF3B2, SFXN1, SFXN2, SFXN3, SFXN4, SHMT2, SIRT5, SLC25A1, SLC25A10, SLC25A11, SLC25A12, SLC25A13, SLC25A17, SLC25A19, SLC25A20, SLC25A21, SLC25A22, SLC25A24, SLC25A25, SLC25A29, SLC25A3, SLC25A32, SLC25A33, SLC25A4, SLC25A40, SLC25A46, SLC25A5, SLC25A6, SLIRP, SNAP29, SOD2, SPCS3, SPG7, SPRYD4, SQOR, SRSF6, SSBP1, STOML2, SUCLA2, SUCLG1, SUCLG2, SUGCT, SUOX, SUPV3L1, TACO1, TAMM41, TARS2, TATDN1, TDRKH, TFAM, TFB1M, TFB2M, THEM4, TIMCC, TIMM13, TIMM17A, TIMM17B, TIMM21, TIMM22, TIMM29, TIMM44, TIMM50, TIMM9, TIMMDC1, TMEM11, TMEM126A, TMEM126B, TMEM14C, TMEM160, TMEM177, TMEM223, TMEM256, TMEM70, TMT1A, TMX4, TOMM20, TOMM22, TOMM40, TOMM40L, TOMM5, TOMM70, TOP1MT, TPX2, TRAP1, TRIT1, TRMT1, TRMT10C, TRMT5, TRMT61B, TRMU, TRNT1, TRUB1, TSFM, TSPO, TST, TTC19, TUFM, TWNK, TXNRD2, UMPS, UQCC6, UQCRB, UQCRC1, UQCRC2, UQCRQ, USP30, VARS2, VDAC1, VDAC2, VDAC3, VPS13A, VWA8, WARS2, XPNPEP3, YARS2, YME1L1
